Gene lists read by software from the paper's tables and supplementary files (Rummagene). Names were converted to human gene symbols, whatever the organism studied; row order is not kept.

Genes (760): A1CF, AASDH, ABCE1, ABHD11, ABI2, ACER3, ACTG1, ACTR1A, ADAM10, ADAT2, ADD2, ADGRB1, ADGRF3, ADGRG7, ADNP, ADPRM, AGAP1, AGBL2, AHCTF1, AKTIP, ALPK2, AMH, AMIGO1, AMIGO2, AMMECR1L, ANAPC1, ANGPTL7, ANKRD40, ANKRD49, ANXA2, AP4B1, APAF1, APC, APPL2, ARHGAP39, ARID3B, ARID4B, ARMC1, ARMC10, ARMC9, ARPC5L, ASCC3, ASTE1, ATG12, ATG5, ATP13A3, ATP6V0D2, ATR, B3GNT5, B4GALT2, BBS7, BCAS4, BCL2L15, BCL7C, BEST3, BFSP1, BLM, BLOC1S2, BLZF1, BMS1, BNIP2, BRCA1, BRIX1, BRPF1, BTN2A2, BZW1, C19orf44, C7orf25, CACNA1F, CACNA1H, CAD, CAMKMT, CAMLG, CAPN9, CAPSL, CARD10, CARMIL2, CATSPERE, CBFB, CBX2, CCDC112, CCDC120, CCDC137, CCDC34, CCDC40, CCDC50, CCDC59, CCDC88A, CCDC90B, CCDC91, CCN6, CCNT1, CCR8, CCT4, CCT8, CD276, CDC23, CDCA7, CDKN2B, CDYL, CEACAM16, CELSR1, CENPH, CEP164, CEP290, CEP43, CFAP100, CFAP210, CFAP263, CFAP36, CFAP70, CFAP90, CHAC1, CHCHD4, CHD3, CHML, CIBAR1, CIC, CLASRP, CLDN6, CLEC2L, CLN6, CNN2, CNOT10, CNOT6, CNST, COLGALT1, COMMD2, COPS7B, CPLANE2, CPT1B, CRACD, CRAMP1, CRLF3, CRNKL1, CSPG5, CSTF2, CTIF, CTPS1, CWC25, CWF19L1, CYB561A3, CYP20A1, D2HGDH, DAB2IP, DAGLB, DCUN1D5, DDR1, DDR2, DDX20, DDX21, DDX23, DDX27, DDX31, DDX39A, DDX52, DDX55, DDX60, DENND2B, DFFB, DGCR8, DHODH, DHX37, DHX38, DHX40, DICER1, DIO2, DIS3L2, DKC1, DNA2, DNAAF11, DNAAF2, DNAAF4, DND1, DOCK9, DOHH, DONSON, DOP1A, DPCD, DPH2, DPP8, DPPA5, DRC10, DSCC1, DSTN, DUSP18, DUSP4, DVL2, DYNC1LI2, DZIP1L, E2F4, EBNA1BP2, EDIL3, EFCAB7, EFL1, EGR1, EIF1B, EIF3B, EIF4E2, ELP2, EMG1, EML4, ENDOD1, ENOPH1, ENTPD6, EPN2, EPS8L1, ERAP2, ERCC8, ERFL, ESF1, ESYT1, ESYT2, ETAA1, EXOC5, EXOSC9, FAIM, FAM161A, FAM234B, FAN1, FARP1, FBXL14, FBXL19, FBXL2, FBXL5, FBXO2, FBXO25, FERRY3, FHDC1, FHIP1A, FHIP2B, FIBIN, FKBP10, FKBP5, FNDC1, FOXRED2, FSTL3, FTSJ3, FYCO1, FZD3, GABPB1, GAL3ST4, GALNT1, GALNT7, GAR1, GAREM2, GAST, GEMIN5, GEMIN6, GET1, GFOD2, GGT7, GIPC1, GNB3, GNL2, GNL3, GNPAT, GPAM, GPATCH3, GPD2, GPN3, GPR135, GPR180, GRK6, GSDME, GTF2E2, GTF2IRD1, GTPBP10, GTPBP3, GXYLT1, HDAC2, HDAC5, HEATR4, HELQ, HEPACAM2, HES6, HMGN4, HR, HRH4, HSF4, HSPA12A, HSPA4, HSPBP1, HTATIP2, ICE2, IER5, IFI35, IFT25, IFT38, IFT52, IFT56, IFT81, IGSF9B, IL17RB, IL1R1, IL27RA, ING5, INPP4A, INPP5A, INTS14, INTS4, INTU, IRF9, ISG20L2, JMJD4, KAT2A, KCNQ3, KCNQ4, KCNRG, KCTD10, KCTD15, KCTD7, KDM5B, KIAA0930, KIF5B, KLHL18, KLHL41, KLHL42, KLHL8, KNOP1, KRAS, LARP1, LEPROTL1, LETM1, LIG3, LIMK1, LIMK2, LLPH, LMBR1, LMLN, LMNA, LRRCC1, LRRFIP1, LRRTM3, LSM11, LSM8, LTBR, LTN1, LURAP1L, LY75, LYPLA2, LYSMD3, LZTFL1, M6PR, MACROH2A1, MAGOH, MAP1S, MAP2K3, MAP3K6, MAP7, MAPK8, MARK1, MARS2, MAZ, MBD6, MBNL2, MBOAT7, MCM2, MDN1, MEAF6, MED14, MED24, MEMO1, METTL6, MFAP3, MFSD6, MIER1, MINDY3, MINDY4, MIPOL1, MMP11, MNS1, MORN4, MOSMO, MPHOSPH10, MRE11, MROH1, MROH6, MSI1, MTERF1, MTHFD1L, MTIF3, MTMR2, MTNAP1, MTO1, MTX3, MYADM, MYB, NAF1, NALF2, NAP1L4, NARS1, NDC1, NDUFAF2, NDUFAF4, NECTIN3, NELFA, NES, NF2, NFYA, NIF3L1, NIP7, NKRF, NOA1, NOB1, NOC3L, NOL3, NOL6, NOL9, NOLC1, NOP56, NOP58, NOX5, NPAS1, NPM1, NPM3, NPTX2, NSUN5, NTMT1, NUDCD1, NUDT21, NUFIP1, NUP107, NUP133, NUP155, NUP160, NUP188, NUP88, NYAP1, ODF2, ONECUT1, OSGEP, OTOG, OTUD3, OTUD6B, P3H4, PACRGL, PAIP2, PARP3, PBX3, PCGF3, PCP2, PCYOX1L, PDCD11, PDCL3, PDE1A, PDLIM7, PDS5A, PEA15, PEDS1, PFDN4, PHF20L1, PHF21B, PHF5A, PHLDA1, PHLPP2, PI4KA, PIBF1, PIGB, PIGU, PIGW, PIK3R4, PIWIL4, PLEKHA5, PLIN2, PLPP2, PLS3, PLXNA1, PLXNA3, POGLUT1, POLH, POLR1B, POLR1C, POLR1E, POLR1G, POLR1H, POLR2H, POLR3A, POLR3E, POMGNT1, POP4, PPP1R14B, PPP1R3E, PRICKLE2, PRMT5, PRR14L, PRR3, PRSS33, PRTG, PSMB9, PTGFR, PTP4A1, PTP4A3, PTPN4, PTPRH, PUM2, PUS3, PUS7, RAB23, RAB36, RAB3GAP2, RAB6B, RABEPK, RAD17, RAD18, RAD51C, RANBP1, RAP1GDS1, RBM15, RBM28, RBM45, RBMX, RCOR2, RD3, RDH13, REXO2, RFK, RFX7, RGS19, RHBDL2, RHOBTB3, RHOD, RIN2, RITA1, RND2, RND3, RNF182, RNF2, RNF7, RNH1, RPF2, RPGRIP1L, RPP30, RPP40, RPS6KL1, RPUSD4, RRAS, RRN3, RRP12, RRP15, RRP7A, RRP8, RRP9, RSAD1, RSL24D1, RTKN, S1PR3, SACK1C, SACK1E, SACK1H, SAMD10, SANBR, SARM1, SATB1, SAXO2, SAXO6, SBNO1, SCAMP4, SCARA3, SCART1, SCN4A, SCNN1A, SCRN3, SCUBE3, SDAD1, SELENOI, SENP5, SERPINB8, SETD4, SETD6, SF3A3, SFR1, SH2D2A, SHQ1, SINHCAF, SIRT1, SKA3, SLAIN1, SLC22A23, SLC25A23, SLC29A4, SLC35A2, SLC35C1, SLC35D4, SLC35F2, SLC37A3, SLC38A10, SLC39A10, SLC43A3, SLC4A7, SLC6A7, SLC75A1, SLC7A6OS, SLC9A6, SLTM, SMARCA4, SMARCE1, SNAPC2, SNRNP35, SNRPD1, SNX25, SOWAHA, SPAG1, SPI1, SPIN1, SPTLC2, SRD5A2, SREK1, SRPK1, SRPK3, SRSF12, SRSF7, SRXN1, SSC4D, SSX2IP, STAM2, STK26, STRADA, STX1A, STX2, STX3, STXBP4, STXBP5, SUGP2, SUPT16H, SYN1, SYT12, SYT7, TADA2A, TAF1A, TAF4, TAF4B, TBC1D19, TBCD, TCAIM, TCF15, TCTN3, TERB1, TERF1, TERT, TET3, TEX10, TEX30, TEX9, TFAM, TFDP1, TGFBR3L, THG1L, THUMPD1, TIGD7, TIMMDC1, TIMP3, TJAP1, TKTL2, TMEM138, TMEM165, TMEM41B, TMEM42, TMEM67, TMTC4, TNFRSF1B, TNNT3, TOMM34, TONSL, TP53TG5, TPD52L2, TPM1, TPM4, TRIM35, TRIM37, TRIM45, TRIP13, TRMT10A, TRMT6, TRPV2, TRUB2, TSR1, TTC14, TTC21B, TTC3, TTC39A, TTLL4, TTPAL, TUBB2B, TUBE1, TUBGCP3, TXNL1, U2AF2, UBE2J2, UBE2K, UBE2S, UBE2V2, UBE2W, UBE4B, UBLCP1, UBXN11, UCK2, UFD1, UGGT2, URB1, USP3, USP39, UTP20, UTP23, UTP25, UTP3, UTP4, UTP6, VARS1, VASP, VCPKMT, VIRMA, VPS13A, VPS50, VPS72, VPS8, VWA7, WDCP, WDHD1, WDR12, WDR31, WDR37, WDR54, WDR55, WDR73, WDR77, WFDC1, WLS, WTAP, YAF2, YES1, ZBTB24, ZCCHC7, ZDHHC4, ZFP90, ZHX1, ZMYM1, ZNF169, ZNF182, ZNF184, ZNF217, ZNF23, ZNF260, ZNF268, ZNF280C, ZNF317, ZNF397, ZNF502, ZNF507, ZNF532, ZNF566, ZNF567, ZNF619, ZNF7, ZNF770, ZNF79, ZNF793, ZNHIT2, ZNHIT3, ZUP1
Column: elife-97830-fig2-data1.xlsx-overlapped-Unnamed_8; elife-97830-supp1.xlsx-overlapped-Unnamed_8

Genes (1461): AARD, AARS2, ABCA4, ABHD13, ABHD2, ABTB1, ACAT1, ACKR3, ACOD1, ACSL4, ADAM19, ADAM8, ADAMTS15, ADAMTS3, ADAMTS4, ADAMTS6, ADAMTS8, ADAR, ADCY1, ADGRB2, ADGRG1, ADGRV1, ADRB2, AEBP1, AEBP2, AFAP1, AFF1, AGER, AKAP12, AKAP3, AKAP8L, AKNA, ALDH1A3, ALDH3A1, AMHR2, AMMECR1, AMPD1, AMZ1, AMZ2, ANGPT2, ANGPTL2, ANKRA2, ANKRD1, ANKRD33B, ANKRD35, ANKRD37, ANKRD50, ANKS3, ANTXR1, ANXA4, AP1AR, APBA3, APLF, APLN, APLP1, APP, ARAP2, AREG, ARHGAP21, ARHGAP23, ARHGAP31, ARHGEF11, ARHGEF33, ARHGEF39, ARHGEF4, ARHGEF7, ARID1B, ARID3C, ARID4A, ARID5A, ARID5B, ARIH2, ARL13B, ARL5B, ARL9, ARRDC2, ARRDC4, ARSI, ARSJ, ASAP2, ASCC1, ASCL2, ASIC1, ASPHD2, ASPRV1, ASXL1, ASZ1, ATAD2, ATAD2B, ATL1, ATP2A1, ATP6V0A2, ATP6V1E2, ATXN2, ATXN7L2, AUH, AUTS2, AZIN2, BAALC, BANP, BATF3, BBS9, BCAR1, BCAS1, BCL2A1, BCL6, BCL6B, BDKRB1, BGN, BHLHE40, BHLHE41, BIRC3, BLNK, BMAL2, BMP1, BMP10, BMP2, BMP4, BMP6, BMPR1A, BMPR1B, BOC, BSCL2, BUD13, C1QTNF12, C2CD3, C2orf66, C3orf38, C3orf70, CACHD1, CACNA1E, CACNA1G, CACNA2D1, CALHM6, CAMKK1, CAPN15, CASP8, CASS4, CAST, CASZ1, CATSPERG, CATSPERT, CBLB, CBR1, CCBE1, CCDC126, CCDC160, CCDC170, CCDC194, CCDC28A, CCDC39, CCDC6, CCDC73, CCDC80, CCDC9, CCDC92, CCK, CCKAR, CCL19, CCL2, CCL28, CCL3L1, CCL4, CCL5, CCL8, CCN1, CCN2, CCNT2, CCNY, CCRL2, CCS, CD200, CD40, CD44, CD47, CD48, CD69, CD79A, CD79B, CD80, CD9, CDC14A, CDC42EP2, CDC42EP3, CDH1, CDH13, CDH15, CDH16, CDK13, CDK19, CDK6, CEBPB, CEBPD, CEMIP, CENPF, CENPP, CEP112, CEP120, CEP44, CEP68, CEP83, CEP85L, CERK, CFAP418, CFAP73, CFD, CFTR, CGAS, CHD6, CHI3L2, CHRDL2, CHST10, CHST11, CHST3, CHSY1, CIART, CIITA, CIT, CIZ1, CLCC1, CLCN6, CLDN5, CLEC2B, CLIC2, CLIP1, CLK1, CLK2, CLK3, CLK4, CLMP, CNKSR3, CNMD, CNN1, CNOT3, CNRIP1, CNTNAP1, COL11A1, COL12A1, COL16A1, COL26A1, COL4A2, COL6A1, COL6A3, COL9A3, COLEC12, CORO2A, CORO6, COX4I2, COXFA4L3, CPSF7, CPT1C, CPXM1, CREBBP, CREBZF, CRIM1, CRISP3, CRISPLD1, CRTAC1, CRTC1, CRTC3, CRY1, CRYAB, CRYBA1, CRYBA4, CRYBB3, CRYGS, CSF1, CSF2, CSF3, CSF3R, CSPG4, CSRNP1, CSTF3, CTBP1, CTBP2, CTF1, CTHRC1, CUL2, CXCL2, CXCL8, CXXC1, CYLD, CYP1B1, CYP2S1, CYP4V2, CYP51A1, CYTH1, CYTIP, DAAM2, DAGLA, DCAF10, DCDC2, DCLK1, DCTN4, DDIT4, DDX17, DDX24, DDX3X, DENND3, DGKE, DHRS7, DHX32, DIAPH2, DKK2, DKK3, DLGAP4, DLL4, DMP1, DMTF1, DMXL1, DMXL2, DNAH17, DNAJB1, DNAJB12, DNAJB6, DNAJC1, DNASE1, DOCK10, DPP10, DPT, DPYSL2, DRAM1, DRAM2, DRC5, DRP2, DTNBP1, DTX3, DUOX2, DUS1L, DUSP1, DUSP15, DUSP3, DYRK3, EBF1, EBF4, EBI3, EBPL, ECPAS, ECRG4, ECT2, EDN1, EDNRA, EEF1A1, EEF1B2, EEF1D, EEF1G, EEFSEC, EFNA1, EFNA5, EFR3A, EGF, EGFL6, EGFR, EHBP1L1, EHF, EIF3F, EIF3H, ELAPOR2, ELF3, ELL, EMILIN2, EML5, EMP1, ENO4, ENTPD4, ENTREP3, EPB41L2, EPB41L4A, EPM2AIP1, EPN3, EPS15, EREG, ETS2, ETV6, ETV7, EVA1C, EXOC2, EXTL1, EZH1, EZH2, FA2H, FADS3, FAM110B, FAM111A, FAM162B, FAM171B, FAM193A, FAM193B, FAM221B, FAM50A, FAM91A1, FANCG, FAR1, FBLN1, FBRS, FBXL7, FBXO32, FBXO7, FCER1A, FCHSD2, FDFT1, FERMT2, FFAR2, FGF18, FHL1, FILIP1, FILIP1L, FJX1, FLI1, FLNB, FLOT1, FLYWCH2, FMNL3, FMR1, FNBP4, FOSB, FOSL1, FOSL2, FOXC1, FOXC2, FOXF1, FOXG1, FOXJ1, FOXP1, FRMD4B, FRMD6, FRYL, FSCN1, FUNDC2, FXR1, FYB1, FYRD1, FZD2, FZD5, FZD9, G0S2, G6PD, GAB1, GABRP, GADD45B, GADD45G, GALNT18, GAPVD1, GARRE1, GATA2, GDF9, GDPD5, GEM, GFPT2, GFRA1, GGNBP2, GID8, GIGYF1, GIT2, GJA1, GJC1, GKAP1, GLI2, GLI3, GLIPR2, GLIS3, GMEB2, GNA13, GNG10, GPC1, GPC6, GPR108, GPR160, GPR161, GPR4, GPR63, GRAMD1A, GREM1, GRIK4, GRIN3A, GRK2, GRM8, GSAP, GTF2A1L, GTPBP1, GUCY1A1, GUCY1B1, GUCY2D, GXYLT2, H2AC6, H2BC21, H2BC5, H2BK1, H3-3A, HAMP, HAPSTR1, HAS1, HAUS5, HCN4, HDAC10, HECA, HECTD2, HECTD4, HERC5, HERPUD2, HES1, HES4, HEY1, HIC1, HIF1A, HIP1R, HIPK3, HIVEP1, HIVEP2, HK1, HLX, HMCES, HNF4G, HOXA3, HOXA5, HOXB2, HPCAL4, HRH2, HS3ST6, HS6ST1, HSD17B1, HSD17B2, HSPB1, HSPB8, HSPH1, HTR7, HTRA1, HTRA3, ICA1L, ICAM1, ID2, ID3, ID4, IDO1, IER5L, IFIH1, IFIT1, IFIT2, IFNG, IFNGR2, IGF1, IGF1R, IGF2BP2, IGFBP1, IGFBP7, IKBKB, IKBKE, IL10RB, IL15, IL17B, IL17RA, IL1A, IL1R2, IL21R, IL25, IL27, IL2RA, IL33, IL33R, IL34, IL6, IL6ST, IMPG2, INHBA, INO80, INPP1, INPP5F, IP6K1, IQCK, IRAK3, IRF2, IRF3, IRF8, IRS1, IRS2, ISLR, ITFG2, ITGA11, ITGAE, ITGB1BP2, ITM2B, ITPRIP, ITPRIPL1, JADE2, JAK3, JAKMIP3, JAM2, JAZF1, JMJD6, JPH1, KCNE3, KCNE4, KCNH8, KCNIP2, KCNJ15, KCNJ8, KCNK1, KCNK7, KCTD3, KDM3A, KDM5C, KIAA1755, KIDINS220, KIF12, KIF18A, KIF23, KIF26B, KIT, KLF10, KLF3, KLHDC4, KLHL24, KLHL35, KLRK1, KMT2E, KRT20, LAG3, LAMA4, LAMB2, LANCL2, LARP6, LCP2, LDLR, LEMD2, LEMD3, LENG8, LFNG, LGALS1, LGI3, LIF, LINGO1, LMAN2L, LMO2, LNPK, LONRF3, LOX, LOXL3, LPCAT2, LPIN1, LPL, LRCH1, LRCH2, LRGUK, LRIT3, LRP2BP, LRP3, LRRC32, LRRC34, LRRC4C, LRRC75A, LRRC8A, LRRC8C, LRRC8D, LRRFIP2, LRRK1, LSAMP, LSM6, LTA, LTBP1, LUC7L, LUC7L3, MAB21L2, MAFF, MAGI1, MAGI2, MAML2, MAN2C1, MAP1LC3A, MAP2K6, MAP3K1, MAP3K15, MAP3K5, MAP3K8, MAP4K4, MAPK13, MAPK7, MARCHF3, MARCHF5, MARCKS, MARF1, MARS1, MAU2, MBD2, MBNL1, MBOAT2, MBP, MBTD1, MCAM, MCC, MCF2L, MCRIP1, MCTP2, MCTS1, MCUB, MED11, MED25, MED9, MEDAG, MEIS2, MEIS3, MEP1B, METAP1D, METTL25, MFAP5, MFF, MFRP, MGP, MICU3, MIDEAS, MINDY2, MKLN1, MLKL, MLNR, MME, MMP12, MMP13, MMP2, MMP3, MMP7, MOB3C, MPDZ, MPST, MRAP2, MRC2, MRPL28, MRPS5, MSANTD1, MSC, MSH6, MSL2, MSMO1, MSN, MSRB3, MSX1, MT-CO3, MT3, MTCL1, MTG1, MTHFSD, MTMR11, MTRR, MTUS2, MXI1, MYBPH, MYCBP2, MYCL, MYH3, MYL4, MYL9, MYO1G, MYOM3, N4BP1, N4BP2L1, N4BP3, NAA10, NAT14, NAV3, NBN, NBR1, NCAPD2, NCAPH, NCK2, NCKAP1, NCOA2, NCOA3, NCR1, NDST3, NEURL3, NEXN, NFAT5, NFE2L1, NFE2L2, NFE2L3, NFIL3, NFIX, NFKB1, NFKBIA, NFKBIE, NFKBIZ, NGF, NGLY1, NID2, NIPAL4, NKAIN3, NLGN3, NLK, NLRP12, NMI, NMRAL1, NOD2, NOS2, NOSIP, NOTCH4, NPAS2, NPR3, NPSR1, NR1H3, NR2C1, NR3C1, NR4A2, NR4A3, NRF1, NRG1, NRP1, NRP2, NSRP1, NTNG2, NUAK1, NUB1, NUDCD3, NUDT16L1, NUDT3, NUP153, NUP98, NUTF2, NXT1, ODF2L, OLFML2B, OPRL1, OPTN, ORC4, OSBPL6, OSER1, OSR1, OTUD4, OTUD5, OTUD7A, OVCH1, P2RX1, P2RY2, P2RY6, P4HA3, PACSIN2, PADI1, PAF1, PAK4, PALD1, PALM2AKAP2, PAPOLG, PARP12, PARP14, PCED1B, PCF11, PCMTD1, PCNX1, PCP4L1, PDE1B, PDE4A, PDE4B, PDE7A, PDE8A, PDGFA, PDGFB, PDGFD, PDLIM1, PDPK1, PDS5B, PDYN, PDZD9, PEAR1, PELI1, PELP1, PFKFB3, PGAP4, PGPEP1, PHF10, PHF11, PHF13, PHF21A, PHRF1, PI15, PIK3CA, PIK3IP1, PIK3R5, PIM3, PKDCC, PKIA, PKIG, PKN2, PKNOX1, PLA2G2D, PLA2G2F, PLAT, PLEKHA4, PLEKHG1, PLEKHG2, PLEKHH2, PLEKHM2, PLEKHO1, PLEKHS1, PLIN1, PLK2, PLPPR3, PLTP, PLXDC2, PMAIP1, PMEPA1, PNISR, PNP, PNPLA8, PNRC1, POGZ, POLR2M, POP7, POPDC3, PORCN, PP2D1, PPARG, PPCDC, PPFIA1, PPFIA2, PPP1R14A, PPP1R18, PPP1R3C, PPP1R3F, PPP1R9B, PPP2R5A, PPP2R5E, PPP3CB, PPP4R3A, PPP6R3, PRDM1, PRDM4, PRDM5, PRDM6, PRDM8, PRELID2, PREX2, PRIMPOL, PRKAG3, PRKCD, PRKD1, PRPF39, PRPH, PRR15, PRR7, PRRC2B, PRRX1, PRRX2, PRSS22, PRSS54, PSAT1, PSD3, PSEN1, PSME2, PTBP2, PTDSS2, PTGES, PTGIR, PTGIS, PTGS2, PTK2, PTP4A2, PTPN13, PTPN14, PTPN22, PTPN9, PTPRK, PTPRN, PTPRQ, PTX3, PWWP2B, PXK, PYGM, QKI, RAC1, RACK1, RAD21, RADIL, RANBP3, RAPGEF2, RAPGEF3, RARS2, RASA2, RASA3, RASGRP4, RASL11B, RASSF2, RB1CC1, RBFOX2, RBM10, RBM22, RBM26, RBM46, RBM5, RBMS3, RBPJ, RBPMS, RC3H2, RDH10, REELD1, REL, RELL1, RETN, RETREG1, RFTN1, RFWD3, RFX5, RGCC, RGL1, RGMA, RGMB, RGS16, RGS17, RGS2, RGS7, RGS8, RHBDF1, RHBDF2, RHEX, RHOH, RHOJ, RHOV, RIC3, RICTOR, RIGI, RING1, RIPK1, RIPK2, RLBP1, RMI1, RMND5B, RNASEL, RND1, RNF103, RNF115, RNF121, RNF138, RNF169, RNF19B, RNGTT, ROBO4, ROR1, ROR2, RP9, RPAP1, RPL10, RPL10A, RPL11, RPL22, RPL26, RPL28, RPL31, RPL32, RPL34, RPL35, RPL35A, RPL37, RPL38, RPL4, RPL5, RPL6, RPL7, RPL7A, RPLP0, RPLP2, RPS11, RPS12, RPS15A, RPS18, RPS20, RPS23, RPS27A, RPS28, RPS3, RPS3A, RPS4X, RPS5, RPS6, RPS6KA3, RPS7, RPS8, RSAD2, RSBN1, RSF1, RSPH9, RSRC2, RSRP1, RTN1, RTTN, RUBCNL, RUNX2, RUNX3, RUSC2, RXRB, SAC3D1, SACK1A, SACK1B, SALL1, SAMD4A, SAP30L, SART1, SART3, SASH1, SBSN, SCARF2, SCNN1B, SCNN1G, SCX, SDR39U1, SEC22C, SECISBP2, SELP, SEMA3D, SEMA4C, SEMA5B, SEMA6B, SEMA7A, SENP8, SEPTIN11, SERP2, SERPINE2, SERPINH1, SERPINI1, SERTAD3, SERTAD4, SETD1A, SETD7, SFMBT2, SFRP2, SGIP1, SH2B2, SH2B3, SH2D3A, SH3D19, SH3GLB1, SH3RF1, SH3RF2, SHCBP1L, SHFL, SIAH2, SIRT7, SIX5, SLAMF7, SLAMF8, SLC12A5, SLC15A3, SLC16A4, SLC17A8, SLC18A1, SLC1A3, SLC22A15, SLC25A2, SLC25A28, SLC25A29, SLC25A33, SLC25A36, SLC25A38, SLC26A7, SLC28A3, SLC2A12, SLC2A5, SLC2A6, SLC30A1, SLC30A2, SLC35B3, SLC36A4, SLC38A4, SLC3A1, SLC41A1, SLC46A2, SLC71A2, SLC8A2, SLCO4A1, SLCO4C1, SLCO5A1, SLFNL1, SLIT2, SMAD3, SMARCC2, SMURF1, SNAI2, SNAP25, SNED1, SNX10, SNX13, SNX22, SNX9, SOCS1, SOD2, SOD3, SOX10, SOX6, SOX9, SP4, SPDYC, SPHK1, SPIDR, SPINT1, SPON1, SPP1, SPRED3, SPRY2, SPSB1, SPSB3, SQLE, SRPX, SRSF10, SSPN, ST14, ST3GAL6, ST8SIA4, STAG2, STAT4, STAT5A, STAT5B, STAU1, STAU2, STEAP4, STK11, STK17A, STK3, STN1, STX1B, STX6, SULF1, SULF2, SULT2B1, SUPT3H, SVIL, SYNJ2BP, SYT11, TACC2, TADA1, TAF8, TAGAP, TBC1D10C, TBC1D2B, TBK1, TBX18, TBX2, TCAP, TCEA2, TCERG1, TCF21, TCF4, TCIM, TCIRG1, TCTN2, TEAD4, TEC, TENM3, TEP1, TESK1, TET1, TEX14, TEX26, TFEC, TGFB1, TGFB1I1, TGFB3, TGIF2, TGM1, THAP3, THAP7, THEMIS2, THPO, TIAL1, TIAM2, TIFA, TIMP1, TJP1, TLE2, TLK2, TLNRD1, TLR2, TMC4, TMC5, TMCO2, TMEM117, TMEM140, TMEM150C, TMEM175, TMEM190, TMEM223, TMEM237, TMEM240, TMEM51, TMEM54, TMEM59L, TMEM62, TMPO, TMPRSS13, TMUB2, TNF, TNFAIP3, TNFAIP6, TNFRSF4, TNFSF13B, TNFSF18, TNFSF9, TNIP1, TNIP2, TNIP3, TNRC18, TOMM7, TOP1, TOPORS, TP53, TP53I11, TPBG, TPT1, TRA2A, TRAF1, TRAF5, TRAFD1, TRANK1, TREX2, TRIB1, TRIB2, TRIM36, TRIM44, TRIM47, TRIM9, TRIP10, TRIP11, TRIR, TRPS1, TSC1, TSC22D1, TSEN34, TSHZ1, TSHZ3, TSKS, TSPAN1, TSPAN18, TSPYL5, TTC31, TTC7B, TTLL11, TUBB6, TUSC3, TVP23A, TXNIP, UBALD1, UBALD2, UBB, UBC, UBD, UBE2QL1, UBE3C, UBL7, UBQLN4, UBR1, UBR4, UBTD2, ULK1, ULK2, UNC93B1, UPP1, UQCC3, USF1, USP18, USP20, USP24, USP33, USP48, USP7, UST, UTRN, VAMP5, VAPA, VASH2, VAV2, VCAM1, VCAN, VDR, VEGFA, VEGFC, VIM, VLDLR, VOPP1, VPS16, VPS36, VPS37A, VPS37C, VTCN1, VWA1, VWA5B2, WBP1L, WDR13, WDR25, WDR76, WDR83, WEE1, WHAMM, WIF1, WNK2, WSB2, XAB2, YAP1, YJU2B, YPEL1, YPEL2, YPEL5, YY1, ZAR1L, ZBED8L, ZBTB1, ZBTB2, ZBTB20, ZBTB25, ZBTB32, ZBTB34, ZBTB44, ZBTB49, ZBTB5, ZC3H12A, ZC3H12C, ZC3H3, ZC3H6, ZC3H7A, ZDHHC2, ZEB2, ZFAND1, ZFAND3, ZFAND5, ZFP36L2, ZFYVE19, ZHX2, ZKSCAN8, ZMIZ2, ZMYM2, ZNF16, ZNF189, ZNF205, ZNF22, ZNF24, ZNF263, ZNF296, ZNF326, ZNF34, ZNF366, ZNF385C, ZNF394, ZNF445, ZNF446, ZNF496, ZNF503, ZNF518B, ZNF521, ZNF565, ZNF569, ZNF577, ZNF583, ZNF598, ZNF613, ZNF623, ZNF638, ZNF653, ZNF667, ZNF684, ZNF704, ZNF711, ZNF773, ZNF783, ZNF789, ZNF804A, ZNF827, ZNFX1, ZSWIM8
Column: elife-97830-fig2-data1.xlsx-overlapped-Unnamed_10; elife-97830-supp1.xlsx-overlapped-Unnamed_10

Genes (612): AARS1, ABCA1, ABCB6, ABCC10, ACADVL, ACHE, ACSF3, ACTR10, ADAM8, ADCY7, ADGRG5, ADORA2A, AFF2, AGER, AKAP12, AKR1C2, ALCAM, ALKBH5, AMIGO3, ANGPT2, ANKRD44, ANKRD61, AP1B1, AP2A1, AP3D1, AP3M2, APEX1, APLP2, ARG1, ARHGAP27, ARHGAP33, ARHGEF1, ARHGEF16, ARHGEF6, ARL8A, ARMC5, ARRB1, ARRDC2, ASB1, ATG2A, ATP1A1, ATP2B4, ATP6V0B, ATP6V1H, ATR, ATXN2L, B4GALT1, BAD, BAG3, BAZ1A, BAZ2B, BCKDK, BHLHA15, BICDL1, BLTP1, BNIP3L, BSN, BTG3, C12orf57, C17orf75, C19orf53, C2CD2L, C6orf62, CA2, CAB39, CACYBP, CAD, CALR, CAMK4, CAMSAP2, CAT, CATSPERT, CBX1, CCDC117, CCDC14, CCDC28A, CCDC50, CCDC9, CCT3, CD163, CD164, CD19, CD2, CD28, CD4, CD5, CD58, CD6, CD79B, CD93, CDC20, CDC42BPA, CDCA7, CDCA8, CDV3, CECR2, CELF2, CELF3, CENATAC, CEP120, CEP20, CEP97, CHAC2, CHPF, CHPT1, CIC, CIRSR, CISH, CLIP1, CLK1, CLMP, CLTC, CMAS, COASY, COG1, COL18A1, COPB1, CPEB4, CRACR2A, CREB3L2, CRTAM, CST3, CTPS1, CWF19L2, CXCL2, CXCL8, CYB5D2, CYB5R1, CYP27A1, CYTH3, DAAM1, DCAF10, DCAF11, DDB1, DDIT4, DDX39A, DDX60, DECR2, DENND2D, DGKA, DGKD, DHDH, DHODH, DHRS11, DHX32, DLG1, DLK1, DMAC2L, DNAI7, DNAJA4, DNAJB1, DNAJB6, DOCK10, DOCK5, DOCK8, DOHH, DSTYK, DTX3, DTX3L, DUSP1, DUSP16, DUSP4, DUSP6, DVL3, DYNLRB2, E2F8, EEIG1, EHBP1L1, EHD4, EIF4EBP2, EIF4G1, EIF4G3, ELL2, ELL3, ELOVL1, ELP5, ENTPD4, ENTPD6, EP300, EPOR, EPS8L2, EPSTI1, ERAL1, ERAP1, ERAP2, ERF, ETF1, ETFRF1, ETS1, FAM131A, FAM204A, FAM20C, FAM217B, FAM219A, FAM222B, FBP1, FCHSD2, FCSK, FECH, FLAD1, FMNL3, FMR1, FNDC3A, FNDC3B, FOXO4, FOXS1, FSAF1, G0S2, GALNT10, GATA2, GBP2, GCDH, GCLC, GHSR, GINS2, GLB1, GLMN, GMNN, GNB4, GPNMB, GRHPR, GRK3, HACD4, HBS1L, HDGFL3, HEATR5B, HECA, HEMK1, HERC1, HERC4, HERC5, HERC6, HES4, HILPDA, HNRNPA1, HNRNPL, HRAS, HSP90AB1, HSPA1L, HSPA5, HSPA6, HSPA8, HSPA9, HSPE1, HSPH1, HYPK, ICAM1, ICAM5, IFI44, IFI44L, IFIT1, IFIT2, IFRD2, IFT54, IFT80, IGF2BP3, IL10, IL1R1, IL6R, IL6ST, INPP1, INPP5A, IP6K1, IQGAP2, IRAK2, IRF2, IRF7, ITCH, ITGB7, ITK, ITM2B, JMJD6, KCMF1, KCNA3, KDM5C, KDR, KHNYN, KIAA0930, KIAA1191, KIF15, KIF2C, KIF4A, KLF11, KLF13, KLF3, KLK7, KMT5A, KMT5B, KRI1, LARP1, LAX1, LDLR, LEF1, LEFTY2, LEMD2, LGALS3BP, LIPA, LRCH3, LRRC32, LUC7L, LYST, MAML2, MAP3K3, MAP4K4, MAP7D1, MARS1, MAST3, MBNL1, MCM6, MCOLN2, MDM4, MECP2, MEF2C, MEF2D, MEIS1, METRNL, MFSD6, MFSD8, MICAL2, MKNK2, MMP14, MON2, MORF4L2, MST1, MTCL1, MTHFD2, MTMR8, MTX3, MYO6, MZB1, NAF1, NARS1, NCALD, NCAPD2, NCOA7, NDEL1, NDRG1, NEMP1, NEMP2, NEU1, NFE2L1, NFIX, NFKBIB, NHSL3, NIPAL1, NLRC5, NLRP12, NOL4L, NOL9, NPM3, NSD2, NUDC, NXT2, OAS1, OAS2, OGDH, OGFOD1, ORC1, ORMDL3, OS9, OSBPL3, OTUD4, P2RY14, P3H1, PACS1, PAFAH1B1, PAFAH2, PALM2AKAP2, PAM16, PARP14, PARP3, PARP8, PCF11, PCGF2, PCK2, PCLAF, PDE12, PDLIM1, PER1, PGAP1, PHACTR1, PHACTR3, PHLDA2, PI4KA, PIGV, PIP4K2A, PLAUR, PLEKHB2, PLEKHG3, PLK1, PLK3, PLOD3, PML, PNKP, PNPLA8, POLR2H, PORCN, POU2F2, PPIB, PPIL2, PPP1CB, PPP1R15A, PPP1R3D, PPP1R9B, PPP2R5A, PPP6R3, PRKACB, PRKCQ, PRPF8, PRR14, PSMD10, PSMD4, PTGES3, PTPN11, PYGB, QKI, RAB9A, RABAC1, RAD23A, RALBP1, RAN, RANBP10, RANBP3, RBCK1, RBM12B, RCAN1, REM2, RFX2, RFX5, RIC8A, RIDA, RIGI, RINL, RNASE4, RNASEL, RNF166, RNF169, RNF5, RPF1, RRAD, RRAGC, RUBCNL, RUFY3, RUVBL2, SAFB, SAFB2, SAMD9, SAP30L, SATB1, SCAPER, SCART1, SCD, SDC1, SDC3, SDE2, SDHC, SDR39U1, SEC24C, SEC62, SELENOM, SELL, SEMA4C, SEPTIN6, SERTAD3, SGK1, SGPP2, SH2D1A, SHC1, SIRPB2, SKP2, SLAMF6, SLAMF7, SLC10A1, SLC15A2, SLC19A1, SLC1A5, SLC25A25, SLC25A28, SLC25A37, SLC30A1, SLC35B2, SLC35H1, SLC36A4, SLC38A2, SLC39A13, SLC3A2, SLC40A1, SLC43A3, SLC5A3, SLC6A6, SLC71A2, SLC7A5, SLFN14, SLK, SNTB1, SNX25, SNX3, SOCS5, SOD3, SP110, SPCS3, SPHK1, SPP1, SPPL2A, SPTLC2, SQLE, SQSTM1, STAT5A, STAT5B, STEAP3, STIP1, STK39, STK4, STOM, STPG4, SUCO, SYNPO, SZRD1, TAL1, TARBP1, TAX1BP1, TBC1D23, TBCD, TCF3, TCF7, TCIRG1, TCP1, TCP11L1, TCP11L2, TDRP, TENT5A, TESPA1, TFR2, TFRC, TGFB1, THBS2, TIMP1, TLCD2, TMEM131, TMEM140, TMEM156, TMEM63B, TMEM71, TMPPE, TMTC2, TMX1, TNIK, TNIP3, TOLLIP, TOP2A, TRAF1, TRAFD1, TRANK1, TRAT1, TRIB3, TRIM15, TRIM21, TRIM22, TRIM25, TRIM4, TRMT1, TRPM4, TSC1, TSC22D3, TSC22D4, TSLIG3C, TSPYL1, TTC27, TUBB, TWSG1, UAP1, UBC, UBE2B, UBE2O, UBQLN2, USP14, USP7, VAMP7, VASH1, VAT1, VCAN, VCP, VPS13B, WAPL, WASHC4, WDR70, WDR91, WDTC1, WNK1, WSB1, XBP1, YARS1, YIPF4, YOD1, YPEL3, YTHDC1, YWHAH, ZBTB22, ZC3H12C, ZC3HAV1, ZDHHC5, ZFAND2A, ZFHX3, ZFTA, ZKSCAN8, ZNF296, ZNF609, ZNF664, ZNF668, ZNF792, ZNF862, ZNFX1
Column: elife-97830-fig4-data1.xlsx-DEGSEhighvsLow-GeneName; elife-97830-supp2.xlsx-DEGSEhighvsLow-GeneName

Genes (46): ARF4, ASPDH, ATF4, BCL2L1, CAPNS1, CCND3, CD9, CDKN1A, CDKN2D, COX5B, CSF1, DMTN, E2F2, EIF2S2, EPB42, GABARAPL1, GATA1, GPT, GSTO1, GYPC, HBE1, HBZ, LAPTM4A, MAD2L1BP, MAP1LC3B, NFKBIB, OSER1, PET100, PODXL2, PRDX2, PRXL2A, RBM38, SARS1, SERINC2, SMIM5, SNX15, STAT3, TMCC2, TNNI1, TSPO, UBE2D3, UBE2H, UBL7, YWHAH, ZFAND3, ZNHIT1
Column: elife-97830-fig4-data1.xlsx-CONhighvslow-GeneName; elife-97830-supp2.xlsx-CONhighvslow-GeneName

Genes (115): ACTR2, ADGRF5, AGRN, AGT, AKR1B1, AMBP, ANGPTL3, APOE, B2M, B3GNT7, BASP1, C1QTNF3, C2, CCL2, CCN2, CD14, CFAP99, CFB, CHGA, CHI3L1, CLSTN1, COL10A1, COL18A1, COLEC11, CORO1A, CP, CRISP3, CRP, CRTAC1, CSF1, CSF3, CST6, CXCL16, DEFB1, DSC2, DSPP, ELN, F11, F13B, F5, FBN2, FCN1, FGL1, FKBP1A, FOLR1, FSTL1, FSTL3, GALNT5, HMOX1, HP, HRG, HSPA5, HSPA8, IBSP, ICAM1, ICOSLG, IGF1, IGFBP1, IGFBP7, IL18BP, IL1RN, IL6ST, ITIH1, ITIH2, KNG1, LCN2, LCP1, LECT2, MARCKS, MGP, MMRN1, MRC1, MSTN, NELL2, NHERF1, NPC2, PCSK9, PECAM1, PFN1, PGD, PGLYRP1, PLVAP, PLXDC2, PODXL, POSTN, PROC, PRTN3, PSAP, PTX3, REG3G, RETN, RPIA, SELL, SEMA7A, SERPINB1, SERPINE1, SOD3, SPINK1, SPP1, STC2, STOM, TAGLN2, TGFBI, THBS1, TIMP1, TNC, TNFRSF1A, TREML1, VCAM1, VCAN, VSIG4, VTN, VWF, WDR1, YWHAB
Column: elife-97830-fig5-data1.xlsx-12h_High_SEvsHigh_CON-Gene_ID

Genes (58): ALAD, APEH, APMAP, APOA4, APOC2, APOC3, APOE, APOM, ART3, B4GALT1, BLVRB, C2, CACNA2D1, CHL1, COL1A1, COL1A2, COL5A2, COLEC11, COLEC12, CREG1, CTRB2, F5, F7, FBN2, FGF21, GSN, GSTO1, HBB, HMCN2, HP, HYOU1, IGF1, IGF2, IGFBP1, IGFBP2, ITIH4, KPNB1, LGMN, MCAM, MIF, MYOC, NOTCH2, PCDHGA4, PRDX1, PRDX2, RPIA, SCRG1, SEMA7A, SERPINA11, SERPINA5, SLC3A2, SNCG, SPARC, SPP2, STC2, TFG, TXN, UCMA
Column: elife-97830-fig5-data1.xlsx-12h_LOW_CON_-_HIGH_CON-Gene_ID

Genes (118): ABI3BP, ACAN, ACE, ADAMTS13, ADAMTS4, ADGRF5, ALPL, AMBP, ANGPTL3, ANPEP, APIP, APOA4, APOB, APOC2, APOC3, APOE, APOF, APOM, B3GNT7, C3, C4BPA, C5, C8B, C9, CCDC80, CD109, CD55, CDH11, CHGA, CHL1, COL1A1, COL1A2, COL6A2, COL9A2, COLEC11, COMP, CPN1, CREG1, CRISP3, CSF1R, CSF3, CST6, CTRB2, CYB5A, DSC2, DSPP, EFNA1, F13A1, F5, F7, FBLN1, FCN1, FGB, FGF21, FSTL1, GANAB, GOLM1, GSN, HABP2, HMCN2, HPRT1, HPX, IBSP, ICAM1, ICOSLG, IGF2, IGF2R, IGFBP4, ITIH1, ITIH2, LAMB1, LAMC1, LCAT, LCP1, LECT2, LTA4H, MARCKS, MASP2, MCAM, MERTK, MGP, MIF, MPZL1, MRC1, NID2, NOTCH1, NOTCH3, OAF, PCDH18, PECAM1, PGD, PLVAP, PLXDC2, PLXND1, PODXL, PTPRG, PTPRZ1, PTX3, PZP, RBP4, SEMA7A, SERPINA11, SERPINA5, SLC3A2, SPARC, SPP1, SPP2, SRGN, STC2, STOM, SUSD5, TG, TIE1, TIMP1, TNC, TNFRSF21, VCAM1, VCAN
Column: elife-97830-fig5-data1.xlsx-12h_HIGH_SE_-_LOW_SE-Gene_ID

Genes (102): ADAMTS13, APEH, APIP, APMAP, ART3, ASPN, ATP6AP1, B2M, BLVRB, BPGM, C2, C3, C4BPA, C5, CA2, CAT, CCL2, CD109, CD14, CFAP99, CFB, CHGA, CHI3L1, COL14A1, COL1A1, COL1A2, COL6A2, COL9A2, COLEC11, CP, CPN1, CPN2, CREG1, CRISP3, CRP, CSPG4, CTRB2, CYB5A, EPB42, ESAM, F11, F13A1, FBLN1, FGA, FGB, FGF21, FGG, FGL1, FSTL3, GAPDH, GAS6, GDI2, GOLM1, GPX1, HAMP, HBB, HP, HPX, HSPA5, ICAM1, IGF2, IGF2R, IGFBP4, IL18BP, IL1RN, ITIH4, KPNB1, LAMB1, LCN2, LCP1, LGMN, LTF, MAN2A1, MB, MGP, MIF, MRC1, NELL2, NME2, PCSK9, PEBP1, PGLYRP1, PLIN5, PLVAP, POSTN, PRDX1, PRDX2, PRTN3, PTPRZ1, QDPR, RAN, RETN, SDF4, SELENOP, SRGN, TFG, TGFBI, TIMP1, TXN, UBE2NL, VCAM1, VSIG4
Column: elife-97830-fig5-data1.xlsx-12h_LOW_SE_-_LOW_CON-Gene_ID

Genes (81): ACAN, AMBP, APOC2, APOH, APP, B2M, B3GNT7, C1QTNF3, C2, CCN2, CFL1, CHGA, CHI3L1, CLEC3B, COL10A1, COL18A1, COLEC11, CP, CPB2, CRISP3, CSF1, CSF3, CST6, CXCL16, DEFB1, DSPP, ENPP2, EXTL2, F11, F5, FCN1, FSTL1, FSTL3, GSN, HP, HRG, IBSP, ICAM2, IGFBP4, IL18BP, IL1R2, ITIH1, ITIH2, KNG1, LECT2, LGALS3, MGP, MRC1, MSTN, NHERF1, NUCB1, OIT3, PCSK9, PGLYRP1, PHGDH, PLXDC1, PLXDC2, PRDX4, PRTN3, PTX3, REG3G, RETN, S100A9, SCRG1, SDF4, SEMA7A, SERPINA5, SPARCL1, SPINK1, SPP1, STOM, TCN1, THBS1, TIMP1, TREML1, TWSG1, VCAM1, VCAN, VTN, VWF, WFDC2
Column: elife-97830-fig5-data1.xlsx-22h_HIGH_SE_-_HIGH_CON-Gene_ID

Genes (37): ALPL, ANPEP, APOB, APOC2, APOC3, APOE, B4GALT1, C8A, C8B, CACNA2D1, CCL16, CD5L, CHL1, COLEC11, CTRB2, CTSL, F10, F5, F7, FGF21, GANAB, GSN, HMCN2, HSPA5, LBP, NRP2, PCDH18, PCDHGA4, PDGFRB, PDIA3, PTK7, RBP4, SAA4, SERPINA11, SERPINA5, STC2, TIE1
Column: elife-97830-fig5-data1.xlsx-22h_LOW_CON_-_HIGH_CON-Gene_ID

Genes (156): ACAN, ACTN4, ADAMDEC1, ADAMTS4, ADGRG2, AFM, AGT, ALCAM, ALDOA, ALPL, AMBP, ANPEP, ANTXR1, APOA2, APOA4, APOC2, APOC3, APOE, APOH, APP, ASRGL1, B4GALT1, C5, C8B, C9, CACNA2D1, CAPN1, CD44, CDC42, CDH2, CFB, CHGA, CHL1, CHST3, CILP, COCH, COL10A1, COL16A1, COL18A1, COL1A1, COL1A2, COL5A2, COL6A1, COL6A2, COL6A3, COL9A1, CRK, CSF3, CSPG4, CST3, CST6, DKK3, DLK1, DSPP, ECM1, EFEMP1, EMILIN3, EXTL2, F5, FBLN2, FBLN7, FCN1, FGF21, FGL2, FSTL1, FSTL3, GANAB, GOLIM4, GSN, HMCN2, HPX, HSP90AB1, HSPA5, IBSP, ICAM1, ICOSLG, IGFBP6, ITGA5, ITIH1, ITIH2, ITIH4, LCAT, LDHB, LECT2, LOXL1, LTBP1, LUM, LY6G6C, MASP2, MGP, MMRN1, MPZL1, MRC1, MRC2, MSTN, MYL1, NBL1, NID2, NOTCH1, NOTCH3, NRCAM, NUCB1, OAF, OGN, PAM, PCDH18, PCOLCE, PDIA3, PEAR1, PECAM1, PGLYRP2, PKD1, PLVAP, PLXDC2, POSTN, PSAP, PSMA7, PSMB6, PTK7, PTX3, PXDN, PYGL, PZP, RBP4, RCN3, RECK, RETN, RNASE4, ROBO4, SBSN, SDF4, SELL, SEMA7A, SERPINA11, SERPINA5, SERPINB12, SERPINC1, SLC38A10, SLC3A2, SPINK5, SPP1, STC2, STOM, TGFBR3, THBS1, THY1, TIE1, TIMP1, TNC, TTR, VASN, VCAM1, VCAN, VCL, VTN, WFDC2
Column: elife-97830-fig5-data1.xlsx-22h_HIGH_SE_-_LOW_SE_x0009__x0009-Gene_ID

Paper: PMC11850001 (part 2 of 3)
